Source: Rummagene, which extracts columns of genes from supplementary tables. Genes are given as human symbols even where the study used another organism, and not in the table's order.

Genes (2334): CTSW, PPIA, AMBP, ASF1B, DLG3, GNAI2, STOX1, SLC44A3, SPRY2, YOD1, FAM178B, SMYD4, ASB9, CD3E, MED23, SFT2D2, DHX38, TNNT2, SLC4A5, MEGF9, STYXL1, RYK, RTL5, HERC6, CCDC90B, ZSWIM6, ADAM17, MECR, RPTOR, ELAC1, RPL35A, SRFBP1, BLOC1S1, MAP7D3, TOR1AIP2, GNPDA2, ADD1, MITD1, EXOC4, FUT6, CCNY, AMY1B, CUX1, CENPC, PIK3R3, CLIC4, ACAP3, ZNF274, ADARB1, DEFA1, ING4, NLRC3, NUAK2, RALGPS2, NUDT16, LYG1, LAMB2, CD14, RBM41, CTHRC1, TCP11L2, HBB, APOC1, GALM, RIN1, GSG1L, SSR2, TUBD1, MAF, JADE1, DPP7, DOHH, TSC22D2, HEATR6, PCMTD2, CCNA1, THBS1, TSPAN32, TXK, ANP32A, IQCK, CTPS2, UTP14A, RNF166, CAMKK2, PEDS1-UBE2V1, ABL1, CCDC121, GDPD1, CD55, GCLM, MRM2, CLTCL1, SAMSN1, SREBF1, ZNF169, PTPRA, NUP210, VAT1L, RGS10, CD44, DENR, CENPU, PCYOX1, RPS4X, P2RX5, HSPA1L, BMP8B, PRIMPOL, NBEAL2, DGKD, ZNF35, AP2A1, CSRNP2, OR2B3, DHX29, SEMG1, COL9A3, GRAP, PABPC1, ZNF699, MRPL27, CHD6, CIAO2A, LPIN2, SETDB2, HECTD1, ALPP, LCP2, LONP2, TOMM22, NCOA7, ZFYVE16, BBS12, SLC7A8, PRF1, TARDBP, PLAA, HEMK1, NUTF2, TMEM200A, ASB13, ZNF511, ATP23, DYNLL1, ZNF662, SLC25A16, NCF4, FRYL, PHKG2, EXOSC10, RPL7A, SELENBP1, HDHD2, TMEM217, CAPN3, FCRL5, UPP1, DCLRE1C, PXYLP1, WWC3, SPOCD1, UFC1, CNGB1, FCGR2A, KLF9, RRP7A, ZNF566, PDK4, PBRM1, WDR35, SAP30BP, SETX, CEP290, IFI27, EIF2S1, AMY1A, DNPEP, ZNF18, TCEA2, ITGA10, ATP5PF, PKLR, GLB1, LRRC28, GSTCD, CFD, UBA5, ZNF507, HM13, COMMD6, DYNC2H1, UFL1, HOOK1, VEGFA, NUBPL, CD302, FGA, DUSP3, RRN3, NAGLU, EXOG, PNMA3, PRAM1, STX6, CRISPLD1, AKR7L, UPB1, F12, QPCT, PFN1, LILRB1, SEL1L, PAPOLG, TOPBP1, ISCA2, PLXNC1, SLC43A2, BCAS3, RHBDL2, BRD10, PRDM8, ZNF384, ROCK2, NPL, UQCR10, CTU1, IP6K1, MDGA1, PIGM, KBTBD3, THRAP3, OGDH, ZNF667, ZNF589, AUP1, CCDC9, HEY2, KAT5, ZNF491, VPS41, ESS2, ABCA9, ZNF263, PLGLB1, CD300A, RAB2A, TIMM8B, GLT8D1, SVIL, PSMG2, ARF1, FOXO3, RBM39, DPP8, COQ9, ZNF7, ZNF593, ANKRA2, IFT54, CALHM2, DPY30, MT1E, ZSCAN2, ABHD12, LRRC59, DCUN1D4, GLUD2, KREMEN1, NOL10, DUS1L, PPP3CA, PRRG4, SLC30A4, ELL2, RPLP1, HSDL1, IRX1, NMU, AGBL5, UBE2L6, CTBP1, OMA1, SLC10A7, ZFAND1, RPS24, TFAP2A, ADAMTS19, ZNF655, CD3D, ASCC1, CCT3, NCKIPSD, TBC1D9B, PRKD3, S100A13, AMPD3, FOSL2, HBD, DPH5, NRBP1, FOXP1, COL6A2, CSNK1A1, MAP2K3, CLCN2, LSM14B, ZNF473, PRH1, LPAR6, RAPGEF1, E2F5, ZNF33A, PELI3, ANKRD44, RANBP9, CEBPA, SCRN3, SUCNR1, EPSTI1, ZNF397, HBG2, PATJ, GH2, HNRNPA1L2, KHDRBS3, CA1, CCDC28B, COG3, CLDN20, TCP1, COX10, ME2, CDK4, CX3CR1, REPIN1, ANKRD13C, ZNF140, CIC, RASGRP1, RNF126, MSH5, HIVEP2, ZBTB16, KIAA0513, TFCP2, STXBP1, TF, PABIR2, OXTR, ARSK, SUOX, MRPL11, TARS3, MBD1, CHAF1A, SP110, CCNH, LEAP2, PPP1R11, ALDOC, CLIC2, TUBA1A, ZNF717, STRIP1, SOX8, CCDC22, TIGD7, HINT3, STYX, MRPS7, GGCT, JPH2, HDAC7, BCLAF1, HLA-DQA1, SLC39A6, ATP6V0A1, ATXN2L, TUBGCP5, GPS1, CDH1, UBE2A, PTK2B, CELF6, KCTD17, ELANE, PRR16, SCRN2, SULT1A1, ZNF652, H2BW2, TIRAP, ARMCX6, KSR2, ZSCAN9, ZNF516, TUBB2A, CASP8, ZKSCAN8, TRIOBP, E2F3, ZNF513, CDHR2, PDSS2, TAF12, YIPF1, IQSEC3, LST1, BTF3, NDUFB5, SLC35H1, BTBD9, ABI2, SPTLC1, DDX19A, PLEKHA3, KLC4, CFDP1, RNF103, ADGRE2, CUZD1, ARHGAP11B, PPP1R3E, NEK1, KANK1, FAM131B, CCNO, ARHGAP10, HELB, ZNF557, CEPT1, PAF1, DENND2D, HAUS2, PRKAG1, SLC12A2, ICA1L, PHC3, SYNE1, GTPBP1, SIK3, ARHGEF1, CASP6, H2AJ, ZBTB40, ACOT9, PREP, DMC1, ABCA12, PRR22, FAM133B, ANKRD30B, GTPBP8, IKZF2, SHOC2, CD109, ST7L, KCNN4, HOXD12, TRAPPC6B, PIN4, ARHGAP15, TAB3, DNASE1L2, ATXN7L2, GTF2A1, LRP5, NCK1, ZNF646, RAP2A, MED1, CLMN, PTCD2, DCLK1, CHAC1, KIAA0040, CLK2, IRF9, NAA38, NME2, PRPF38A, PUSL1, EPS8, CDIPT, HEMK2, RHOC, CDK5R1, NLRP8, BIRC2, KCNH2, GMPPB, METTL2A, ATG5, CHKB, SLC25A51, P4HTM, MAGOH, TDP1, ERGIC1, BLMH, BUB1B, GOSR1, HBG1, TMEM192, LNPK, VARS1, CFAP251, PADI4, GRAMD2B, MRPS12, HBM, PUS3, FAHD1, CRBN, ORAI3, ADRM1, CRNN, RNF146, ZNF483, SCD, ZNF329, ZZEF1, MORF4L2, HEMGN, SYF2, EPB42, ZNF586, ELOC, OTP, CCDC88A, NUP42, CLEC4A, CNPY4, ADIPOR2, RAP1A, UHMK1, USE1, PLAC8, CLEC18C, IGFBP1, DMAP1, STAT5B, TMEM126B, FANCD2, HNRNPL, BCL2L13, SCRN1, ZNF93, LGALS9B, RPL29, ANXA5, RPS29, DPCD, CD8A, ASL, MAFF, HBQ1, AGPS, SLC31A2, HSPB2, NELL2, DHX30, ARRDC1, GEMIN8, CYTH4, FKTN, USP32, SRI, GOLGB1, COL4A2, RPL7L1, FNBP4, CDH9, FBXO25, HEXD, GMFG, MRPS16, RNF213, FABP7, PTTG2, PON2, TTC14, SRP14, SLC7A7, ARHGAP11A, SLC3A2, HOXD13, YWHAG, PTPN18, ACVR1B, NMNAT3, HAAO, JOSD1, SYNCRIP, S1PR5, FHL1, TATDN2, EIF3M, TMEM126A, TRIM28, STMN2, TUBGCP6, NFATC2IP, SATB1, MRPL16, ZMAT5, POFUT1, LRRC46, RNF7, CHRNB1, POLR1D, OCIAD1, CYFIP1, ELOVL6, CSRP2, DCBLD1, ADGRG1, PELP1, NFKBIB, HOMER2, DDAH2, TCAF1, FAM13A, RPL37, CYLC2, DRAM2, EZH2, GMPPA, MDC1, SREK1, FARP2, JAML, PRKDC, SPI1, HMGXB4, IFITM1, UBAP2, ACYP2, LMOD3, MYO9A, PLSCR4, MCHR2, THBS3, LIPT1, CTBS, DCK, ZNF331, SIRT5, TPD52, LRRK1, PDP2, PIP4K2B, PUS10, KLF15, SYMPK, AIFM2, RTCA, ABCC2, ANKFY1, SLC5A8, ACSL4, DYRK4, COPS5, PSMC3, PLP2, TRPV2, ATP6V0E1, FXYD2, TANC1, REPS2, NOG, MYOM1, FYTTD1, ERV3-1, EPHX3, SH3GL1, SH3KBP1, BCDIN3D, BABAM2, INSC, PGBD4, SPOP, PSMD13, GNLY, KLF11, ARHGDIA, AK7, INSM1, PIK3IP1, EXO5, CCL4L2, NUCLEOLIN, TUBGCP4, B3GNT8, HDAC9, ZNF285, FAM184A, PSORS1C1, ZNF470, TMEM220, ASPSCR1, DDB2, QSOX1, MAPKAP1, DCHS1, CCDC69, GSTM2, ATF4, ITPKA, FMO4, NAA35, XPO4, LRRC41, UBC, NTRK1, ZNF587, ZNF592, IRGM, AXIN1, ZBED5, PIDD1, TSC1, ATMIN, CLDN7, PMEL, EPB41L4B, FADS3, TMSB4X, DDX27, RPL17, ZNF280B, DUSP14, WASHC2A, RAB3IL1, PI15, ZFP57, ADGRG5, PLD1, TGFBI, TCERG1, CABLES2, CALD1, PTP4A2, HES4, SLC35B3, ASNS, SLC25A3, ZDHHC6, TAF6, PPP2R1B, SLC35D1, CNPY3, PIWIL4, PTGER1, ENO3, TLE6, HIP1, PKIG, SLC14A1, GSDMB, PLPBP, CTSV, NSMCE3, SLA, AGPAT2, CTF1, ARF6, TSR1, POLR1G, EIF3A, CDKN1B, PDCD6IP, ARMC7, CUL1, PRKAA1, MOSPD2, ABCG1, APPL1, VWCE, DAPP1, EIF1AY, CDK11A, SYPL1, EBAG9, ZMYM6, PPP1R12C, TRMT10B, USH1G, MXD1, OSR2, B4GALT4, FHIP1B, LIPC, HMGB1, PRKAR1A, GABPB2, BRWD1, UNC50, TMEM131, H2BC5, MAGEH1, CROCC, RNF185, PTGR2, ATP5MC2, ECH1, SLC25A13, COA3, SMTN, DDX11, EPC1, SMC4, MED14, HSD11B1L, IL16, AP4M1, ARMCX3, RPP30, TSC22D1, ERP44, FDPS, TXNDC12, MPHOSPH8, SNRPB2, SARS2, ATXN3, SLC25A4, SHMT1, DCX, ARHGEF12, DUSP8, SRPK2, TRPC4, ALDH8A1, HUS1B, CSF3R, IQCC, INPP4A, BID, P2RY10, MTX3, OTUD4, LGALS4, SPPL3, HNRNPH1, ACAP2, EVI5, SNTB1, ZBBX, ANKLE1, SLC25A20, CPSF4, TCF19, CTCFL, ITM2B, ZBTB44, RBL2, TOP1, LMAN2, PSD3, CTSE, ZNF831, PSMA1, VWC2, ACSL3, SLC30A5, NOTCH2, ZNF786, METTL1, PDE4B, TCEAL9, THOC2, FMNL3, MMP11, VIPR1, FAM163A, IL1RAP, FTL, TMEM164, PGGT1B, FUCA2, ALAD, RCHY1, TAF15, HRAS, CFAP44, SMAP1, FTSJ3, EXOSC1, NOP16, HAGHL, MCEE, N4BP2, MAP3K3, COQ5, DAP, H2AX, FAM120B, RFX4, TCOF1, DCUN1D1, WTIP, MINDY1, MBD2, PAFAH2, INSIG2, STRN4, FREM2, SAP18, PLEKHA2, SGK1, ZC3H7A, SMARCB1, RALGAPA1, EEF1B2, UVSSA, PSEN1, DENND1A, CELSR2, ADRA2A, TMLHE, BUD13, PWP2, MMP23B, RAD54L, NOP58, PIP4K2A, LY9, IPO11, PRKAG2, COX11, ZNF160, TRADD, ZNF629, OSBPL8, CD2, LTV1, TAP2, IFI44L, STRADB, HSCB, L1CAM, N4BP3, CTDSP1, DRC7, AFTPH, IFT38, ENPP4, RBBP7, ZNF177, PKMYT1, NDUFA12, HOPX, DNAJC19, TMEM156, OSGEPL1, TSPAN31, BAK1, TWF1, NLRP12, ATP5IF1, GRAMD4, PPP6R1, SRGN, COL24A1, CLC, KRTAP10-2, CTSZ, FAM193A, GPI, CCDC125, AK2, SLC67A1, MYBBP1A, EWSR1, DAZAP1, KDM8, MIF4GD, PSENEN, PRKCZ, PIP4P1, RBM4, ASB3, FGL2, IL18, NPM3, CCL28, PRPF19, ALDH6A1, TCFL5, METTL17, GH1, TYROBP, IGF1R, HEBP2, PRRT3, PDE4A, ZNF460, ZNF671, SHCBP1, NKIRAS2, SELENOS, EXOSC9, TGM5, ACTN2, MTHFSD, ASIC1, PTGR1, MOCS2, FBXW7, PDE8A, IL17RD, PUM2, KLRB1, PYCARD, AMMECR1, EXD2, LINS1, ZFAND6, TMEM80, ITPRID2, H4C12, SYAP1, LYZ, HSD17B1, KEL, RAD52, TMEM116, PEX26, STK38, ATP1B3, WWP1, CSNK2A2, MRPL33, WDR86, HMBS, AMACR, RCOR2, GCN1, EPM2AIP1, MYADM, QRICH1, DBT, MTR, AKR1C3, MPST, SLC16A12, SRSF1, GNL3, FKBP14, HTR1E, RUSC2, EMC6, JCHAIN, PIK3R1, BORCS5, ZNF594, HSD17B11, PREPL, SNRNP35, KLRG1, TRIM23, PTPN3, CLN8, ABCC3, CEP162, SERPINI1, ISG20, NDRG1, ZNF660, STRIP2, SF3B4, TOX4, FAM24B, RASD2, IFT81, MEP1B, ITGB2, RPL24, PQBP1, RPS19, SMARCC2, NRP2, CD36, TMED1, CES2, RNH1, ZC3H7B, ZNF223, TRAF3IP3, SNX22, KLHDC1, PIGV, TRIM11, LSM6, PWWP2B, CHTF18, ZFP42, LGALS2, FBXW9, TCF4, TNFSF4, COBLL1, TYSND1, CDK20, SYNGR1, MAP3K12, CD72, MXRA7, TSGA10, PA2G4, ZFP91, ZNF182, ZBED3, ALAS2, PDCD10, PITPNA, OSBP2, SLC11A1, PTPRC, SLC43A3, TMEM70, MBLAC2, ETV6, RSU1, RPL15, VAV1, HYCC2, RPS7, SLC16A3, TGFBR3, IL10, BLOC1S6, NUDT9, CLDN15, CD79B, BEX4, TRIM14, SF1, GSDME, TMEM178A, SLC2A11, ESPL1, ISCU, NFS1, QKI, KIAA0408, NHP2, GPR149, UBA2, EGFL7, PATE2, EID2B, RPL3, AIRE, MED7, TMED4, XPNPEP3, RPAIN, KCNIP3, DPEP1, PARN, UQCRC1, CHAF1B, CCS, TRIM52, PPWD1, MS4A6A, PHYKPL, KIAA1671, MITF, SQLE, SP3, NDUFAF7, ZFYVE9, ICE2, SNX19, TPM2, PI16, MRPL19, GUCA1B, CNGA3, HNRNPAB, POLR2K, TRPM2, LRRC37B, SMAD1, PSPC1, PIK3C3, HADHB, HNRNPU, CDK18, MFF, TSLIG3A, SULT2B1, PDE6B, PYGL, SCML4, OVCA2, SON, ECM1, FBXO32, ERCC1, DDX49, DCAF15, ERBB2, ASIC3, GIT1, URGCP, ILKAP, TRIM44, IL2RB, CTU2, RNFT1, FAM20C, PIKFYVE, OXER1, TATDN3, DDX41, SLC35E1, VPS50, APOBEC3F, MBNL1, TMEM106C, GPR160, TXNRD2, SQSTM1, ZNF69, SUPT20H, RPL12, UAP1L1, POGLUT1, POLDIP3, OSTC, CDK5RAP1, TMBIM4, PILRA, SLX1A, RDH16, PHYH, TMEM50B, LMBRD2, GP6, CD200, KMT2C, CAMK1, SLC25A26, DBP, CUL9, HERPUD2, RFC1, ZNF154, FKBP2, H3C10, CEACAM1, NIPA2, DUT, HS3ST3B1, GMPR2, RAB31, TUBA3D, ZNHIT2, DEF8, STAR, FBXO10, BTN2A2, BRI3BP, GTF3C2, KCNK6, SNRPD2, FAM50B, SCRIB, SNF8, GSTM1, TRAIP, SERTAD3, HINFP, USP1, CCT7, NUFIP2, ZNF626, RIC8B, RFX3, PLCG1, GRTP1, ALDH4A1, ARMC2, SLC45A4, GZMK, INSIG1, GRK5, LCK, ZNF768, CD68, ABHD4, MAPKAPK2, SFT2D1, NECAP2, GPR137B, TNNT1, RPGR, TNFSF10, AGAP4, APP, NDRG4, FEM1A, RAB37, GOLGA7, PILRB, CTXN1, SPAG5, SERPINA1, TOMM40L, SNIP1, CSNK1G2, KCNH6, TTLL11, RER1, ARMC5, B3GNT6, GZMH, VRK1, NOM1, GABARAPL2, CITED2, TRMT2A, NOP56, DOT1L, ABAT, ZNF22, PPM1K, LARP7, FZD1, LENG1, NEK7, RILP, NCKAP1L, SMN1, GDAP2, GTSF1L, GALNT3, SNAP25, SLBP, STK31, NELFCD, FILIP1L, PDGFB, ZNHIT3, CYP2R1, ARNT, CLIP3, GARIN4, TRIM49, VTI1B, ZNF550, TMPO, CYP20A1, PACSIN3, SIPA1L1, HIBCH, PHLPP2, DRD3, TMEM150A, FGFBP2, IFNGR1, BCL6B, PER3, MARF1, SIGIRR, ENTPD1, FOXK2, GYPB, CPVL, ANXA11, GOLT1B, FAM135A, PCLAF, COX15, CCL3L3, LILRA5, ST8SIA4, HCAR3, GPX4, MBD3, GJC1, TM2D2, DNAJC25-GNG10, LAPTM4B, STK11, AR, ANGPT2, CMKLR2, RPL22, PTGS1, PROCA1, TNFSF14, SNAPIN, TP53I13, RNASEH2B, PDE1A, GGA3, PURB, MAL, UBN2, GNAI1, SBNO1, CD7, PCBP4, PSMD12, PLA2G2D, SYTL2, MMP14, OPA3, ASF1A, LAG3, ZNF133, CCBE1, SNRNP200, SERF1B, GSTT1, ZNF320, TMEM44, NME6, IDH2, MARK2, HLA-DPB1, NUP62, RAB7A, SLC15A4, COMMD1, SLC38A5, H4C8, KCNJ14, PHB2, CHML, BNIP3, DTD1, PSMA3, TM9SF3, TENT5A, GNG7, FLAD1, HOXC11, MAN2B2, HCCS, ARL6IP4, SPIN2B, COMTD1, COMMD3, DPP3, PFDN6, WFDC10B, TMEM101, ZNF527, FKBP8, AP4S1, SIRPA, MYLIP, SYN2, RBM33, MACROH2A1, JUP, RPL36AL, GYG1, ALDH2, VHL, HCFC1R1, ITGA6, LAT, ZBTB49, RAB29, PCDHB9, HACD4, OPTN, NAPG, NCAPH2, STAT2, COX6B1, OSBPL1A, UBE4B, TPM1, EXT2, HERC4, CAPRIN2, GYPA, PIGX, ILF3, PHF3, ZNF326, CERS2, PES1, SFXN4, ZNF549, NOTCH4, SLC4A1, SREBF2, ZNF415, INO80, LIMS2, H2AC6, KLRD1, RAPSN, AAK1, MRPS33, GLUL, GTF3A, EIF2AK4, ALKBH3, CRIP1, MCM4, ITPR1, ANKH, MCF2, DTWD2, PML, TBC1D8B, TNFSF12-TNFSF13, SAP30L, CDC16, GSR, BNIP3L, WNT2B, FAM114A2, CPQ, C1QB, BIRC3, TAOK1, LRRC45, PSRC1, QTMAN, SLC29A2, RHBDD3, UBE2L3, BLZF1, MRPL10, AHCYL2, ELN, GAPDH, DNAJA4, CDC7, LAPTM4A, RAB28, HAUS8, PHEX, HEXIM1, RGS1, BCKDHB, ZNF174, FCRL2, SLC46A3, GPALPP1, CCL3, RBM11, SLC16A5, IL17RC, FKBP7, TRAT1, FANCI, TSPAN33, TMEM216, RPL32, LYPD5, TRIM9, ARSA, KTI12, TGFBR2, IRAK1BP1, RIPPLY3, POFUT2, SOX4, KCTD15, TM9SF1, CCNT2, CCT6B, GFUS, VAV2, DHX32, RAB32, MSH3, OSTM1, GPR119, PALM, TMEM38B, REEP6, BRCA1, CLK3, MBNL3, PLA2G10, VPREB3, CPAP, ECE2, EID1, MATK, SKAP2, NPHP3, EOMES, B9D2, THUMPD2, SH3GLB1, DTWD1, ZNF404, THNSL1, SUPT7L, WDR74, MADD, EEA1, FPR1, ZFYVE26, ABHD14B, ANGPTL4, SSTR2, DCTD, ICAM4, NRBP2, CREB3, CAPZB, POLA1, ADA2, NOP2, SNRPN, NACC1, DAPK3, SYCP3, AAMP, MAD2L1BP, UPF3B, ATG4A, USP27X, RPL35, FGR, WDR4, FSTL3, CCNDBP1, FCGBP, VWA5A, NLRP3, ZKSCAN2, ATXN1, NSRP1, SPC24, MINDY2, H4C16, YPEL2, NELFA, IKZF4, SCFD2, MRPS31, TMEM185B, SLC50A1, NIPAL3, STING1, JPT1, CTSL, ACAA2, RAPGEF4, BCL7B, CTDP1, RPL13, GPRIN1, HPR, RAB24, GALNT4, POLR2H, TRIM10, FXYD1, CACYBP, STBD1, NTSR1, KYAT3, PIGU, OSBPL2, PLD3, FHL2, MCF2L2, MED8, NSA2, CXXC5, TXN, COMMD10, CRK, PRR3, PEX13, KIF6, SLC44A4, FIP1L1, LY96, DAD1, GPAT2, SPDYE1, AZU1, COX7C, ZNF630, ABCC5, PPP2R3A, LETMD1, QSER1, SPOPL, SLC25A11, MED15, TAOK2, CHERP, MNDA, ATP6V0B, OAS2, RPL10L, CRCP, RFNG, DBR1, ZNF467, CHMP5, RHOBTB3, ASGR1, BPTF, MED11, SNAPC1, ZNF641, ARHGEF18, NFIC, MAP7, SFSWAP, RFESD, PCED1B, MRPS18C, DFFA, ARMCX4, ZNF277, TMEM63C, MTERF3, TNRC6A, P3H4, POLD1, MTFMT, OR5K4, TP53I3, CPNE7, UBE2R2, SMPD1, FCF1, KLHL28, ANKRD37, SRRD, TENT4A, TKT, HELZ2, HNRNPA1, CCL5, GALNS, PNMT, RECK, CFAP74, NAPEPLD, TOM1L2, FECH, CCDC43, PSMB8, PPIP5K1, PARP3, CELSR3, FCER1G, MLLT6, TBC1D22B, PARD6A, RAX2, TRIP4, SERAC1, DYRK1B, NEDD9, LSP1, TSG101, NAA50, SNURF, CIB2, CBX8, PSMD2, DICER1, CTSB, ATPSCKMT, ATN1, CDC42EP2, RPL6, IFIT3, PDCD7, WDR27, AASDHPPT, PALM2AKAP2, TMEM107, CAPG, PRRT2, SSBP3, ERP29, RARS2, UBIAD1, GZMB, DNAJB12, SLC25A44, PAX9, ZNF234, ABCA2, RBM44, OAT, GCNA, SLC25A10, CD70, PLEKHB2, POLH, LAIR2, DACH1, NAA60, ARPP21, CBR3, SNW1, MGAT2, YAF2, STEAP3, AKIRIN2, S100A8, ATP6V1E2, PARP14, SRSF11, RNF128, FAM177A1, STOML1, ZNF706, EIF4G1, ZFYVE1, PPAN-P2RY11, ZMAT1, PHOSPHO2, ARPP19, FLCN, SMARCE1, SCD5, ARMCX2, CYP2D6, MYCBP, FCHSD2, HARBI1, EPCAM, ZNF577, SLC4A1AP, SLC35B4, SLC44A1, LEP, SRGAP3, DYM, GSTO1, CSGALNACT2, GPKOW, ACOT1, POP4, SCARF1, ZNF493, ACP5, PKN1, YBX1, BTN3A2, ZNF616, ZNF100, MRPL49, LIAS, PURA, SEPHS2, BRINP2, BCL2A1, NEMF, HLA-DOA, SPOCK2, TSNAXIP1, MRPL57, ATG10, PRPF31, ACKR3, OGFRL1, ISOC2, H2BC12, CENPH, PXDN, CCDC7, CLSPN, OSTF1, IRAK3, CCR2, AKR1D1, KIAA0319L, CD247, ACRBP, FKBP1A, ZNF623, TTYH2, NCAPH, PVR, FHIP2B, EIPR1, TAF3, TAX1BP1, EAF1, NEO1, JDP2, PHPT1, IRF4, PLEKHN1, RPS17, GBP3, OPRM1, JAKMIP2, RAB13, MYO5A, CGGBP1, PTPN6, LILRA3, RIMKLB, SLC23A3, PEBP1, RNASEH2A, SEC24B, PLS3, KCMF1, GPN1, MEF2B, BFSP2, BAGE, HIPK2, YY1, UBE3B, DBNDD2, PSMC5, CCAR2, SERPINE1, GTF2I, ANO9, CLK1, SAMD1, PARVB, RBP5, ZNF398, GGT1, SLC68A1, EIF2B5, CSF2RA, XPO5, IMMT, TIA1, PLIN5, RGPD1, POU2F1, SFI1, IL1RN, ZSCAN21, CAMTA2, RECQL4, ZNF211, MICA, MUSK, SEC11A, USF1, KCTD6, CPXM1, PRR15L, DHDDS, KLHL27, USP49, COX20, MCM8, FST, NSUN6, ZNF230, USP9Y, SDHC, IFNAR1, NOMO1, DSCC1, LSM12, LIPA, SEMA4G, BLTP1, MRPL38, SFPQ, CRELD1, RIDA, CLCN6, URB2, ZNF600, CLK4, PTMA, ICA1, FLNA, DDX51, DIP2B, MANBAL, RTEL1, ZNF526, SLX4, TPST2, OXCT2, FBXO3, CRYZL1, WDR54, RHAG, GARRE1, FANCC, ZMYM3, ZNF146, POMC, OR2B2, NAT14, CCSER2, SLC13A3, THYN1, PARP9, SLC30A6, ATXN10, EPGN, CUEDC1, PPIE, HDDC3, TACC3, PRTN3, BACH1, HLA-DRB4, RPS6KA3, H3-4, S100PBP, ARL16, CD63, ELMO1, NIBAN2, LTN1, HSPA6, ARL4A, NUCKS1, ZNF57, MKRN2, SPPL2B, DIDO1, WDR17, UBE2F, EPB41, VAMP4, ZBTB34, RNASE6, SIDT1, MBTD1, TMEM165, SGTA, SS18L1, TSSK6, ZNF517, SNX30, THG1L, EI24, RANBP1, ZNF430, USF2, CA2, CEP76, ATP7B, PTPRG, TOMM7, PPP1R16A, PFKFB4, WDR20, SKP2, FCER1A, CCDC85B, TTC16, DHTKD1, ADSS1, SDHAF3, ITSN2, EDEM1, UVRAG, CD34, S100Z, IMMP2L, BCL11A, IL32, KCTD2, MYC, ZNF471, MOSPD1, UBL5, GFM2, MGAT5B, CRIPT, ORC4, ITK, MRPL55, GALNT14, TMEM39A, BBS9, PPTC7, CDKL3, PIGF, ADRA2B, CREBZF, GYPC, NPR2, ATP6V1G2, YRDC, GALNT2, RBM3, SNCA, HDAC4, HECTD2, ZMAT3, FLVCR1, NPC2, ETFRF1, HOXB2, AEN, UBE2D2, SULT1A3, RBMS3, AS3MT, SLC9D1, FYRD1, EEF1G, BCL11B, ATP1A1, OGG1, CD58, NACA2, LGTN, S100A9, UAP1, PTPN2, KLF6, MEX3D, CSMD1, EFHB, TNFRSF25, GK5, CCL15, ARHGAP22, NDUFB10, ALYREF, RPS15A, TEX261, DUSP6, HK3, RPAP2, WDR90, AXIN2, RNASE4, DNAJC11, WDR62, ARHGEF7, SLC35A1, SNRPD1, TSPAN14, PRDM2, MRPS21, SMAP2, SMURF1, TNC, ATAD3A, ASB8, HBA2, PAFAH1B1, IDH1, HMOX1, RSL1D1, SAMD3, SLC9B1, RDH11, SLC22A17, WDR5B, SUMO2, AP3S2, CEBPD, VEGFB, AHSP, ITM2A, IFNG, SRP72, MTA1, AFF2, ATRN, TFB1M, SERINC3, RNASE2, APBB2, RBM14, SLC19A1, TMEM79, SAXO6, TBC1D20, MSTO1, AFG2A, PRP4K, ASPRV1, ZNF519, MBOAT2, FLI1, CABLES1, RAB5A, FMC1, CYTH2, ZER1, WNT10A, BAZ2B, ARFGAP1, PLK3, GYPE, CCDC146, SIGLEC6, DHX8, RSRC2, HYDIN, PLEKHG1, PDHA1, TMEM63B, GCHFR, KLHDC8B, PLEKHO1, ZKSCAN7, SLC40A1, REXO1, BLTP2, CNIH1, ZMYND12, WSB2, SLC36A1, LY86, ZNF106, PHF14, ZC3H8, TGFB3, UBE2W, SYNJ1, CDK16, CELSR1, HACE1, LEPR, ZNF573, GNB2, ARID5A, HMHB1, AKAP12, CLEC12A, ARMC10, PPP1R13L, ASNSD1, REPS1, FCN1, DDX1, NAPSA, ERICH1, SEC11C, HPS3, TSPO, USP26, P2RY14, BCL7C, CPNE1, NDUFA10, ZC2HC1A, ARC, ANAPC11, KPNA6, TCEAL1, SAMD7, GNAS, TFAP4, CDAN1, SERINC2, ABCD4, EIF2S3, RAB26, UBE2J2, TPM4, KCTD7, LONRF1, MRPS18B, FBP1, HELQ, U2AF1, MON1A, RUFY3, EHHADH, CIRSR, ZNF512, MAGEA11, NQO2, QTRT2, NIPA1, CDKN2C, ZNF135, RASSF1, DHX33, BEX2, UBTF, ATP5ME, NEK3, CBL, GPAM, PSMD4, PHF23, ORC5, UTRN, BOLA2, IFIT2, NANS, ZFP64, U2AF2, RGPD2, TDRD9, FYB1, LAMA1, EVC, DNAJC21, TMEM59, ZNF426, ZNF3, NAPA, FZR1, TLR9, LACTB, INSR, AKAP9, SGCB, ZNF597, MAGED2, RPL34, GPAT4, PIGP, TECTA, PLAAT4, RAD51, TTC8, YIF1B, SYS1, RPL9
Column: 12864_2013_6106_MOESM4_ESM.xlsx-IlluminaExp-DEGenes_txt-Unnamed_15

Genes (52): CAPS2, NFS1, ARAP3, LRRC32, CFAP45, SNX7, ORMDL3, GPRC6A, CYGB, SH3RF3, PHKG1, KRT72, ARHGAP21, NFIX, APCDD1, GP2, IRF7, GJC2, AQP3, MAST4, MTX2, VAMP8, BNIP2, PLAU, PDCD1, NBPF1, ADPRH, CLEC4F, MAMLD1, MYO3A, PAWR, LITAF, MYRIP, CRISPLD1, ROBO4, COL5A1, PRKAR2A, APOA4, DHX15, ARX, AIFM2, HOXB6, ZHX2, LILRB5, SLC22A17, KRT36, QSOX2, SPAG16, SEMA3F, AGPAT2, ADCY4, ZAP70
Column: 12864_2013_Article_6106.nxml--Gene_symbol
Caption: cut-off greater than 2 and a DNA methylation cut-off of less than −0.2, Figure **3**  Probes both differentially methylated and expressed in association with prednisolone responseGene_symbol.xH2AFY2MTX2PAWRMYO3ABX537570CTSCMOSC1NGFRAP1MARCKSMPOCCR7PLS3POU4F1CYB5R2TMED6CRMP1IRX3LDOC1DSC3ANXA5

Genes (19): MARCKS, POU4F1, PAWR, IRX3, CTSC, MTARC1, DSC3, TMED6, BEX3, MPO, MACROH2A2, LDOC1, ANXA5, MYO3A, CCR7, MTX2, CRMP1, PLS3, CYB5R2
Column: 12864_2013_Article_6106.nxml--Unnamed_1

Paper: PMC4057609 (part 4 of 4)
